Paper: PMC7757588
Source: Rummagene, which extracts columns of genes from supplementary tables. Genes are given as human symbols even where the study used another organism, and not in the table's order.

Column: cmb.2019.0443.nxml--Gene_name
Caption: ESRRA, AKT1, ESR2, ESRRB, TOP2A, CYP1B1, PTK2B, NCOA1, ESR1, NCOA2, NR1I2, GPER1, and SHBG (**Table 2**)  Identification of Target Proteins of Genistein with DrugBankESR2TOP2APTK2BNCOA1ESR1NCOA2ESRRBESRRANR1I2AKT1GPER1CYP1B1SHBG
Genes (13): AKT1 CYP1B1 ESR1 ESR2 ESRRA ESRRB GPER1 NCOA1 NCOA2 NR1I2 PTK2B SHBG TOP2A
